Paper: PMC8249791
Source: Rummagene, which extracts columns of genes from supplementary tables. Genes are given as human symbols even where the study used another organism, and not in the table's order.

Column: CPR-54-e13057.nxml--Target_Gene_s
Caption: Here, we summarize the non‐coding RNAs related to NF‐κB signalling in NP cells (Table **1**)  Non‐coding RNAs involved in NF‐κB signalling in IDDLRP1SIRT1Sox9P2X7HMGB1TRAF6Irak1TCF7L2MMP‐1NDBTRCSOX9miR‐26a
Genes (9): LRP1 BTRC HMGB1 SOX9 TRAF6 NDP SIRT1 TCF7L2 P2RX7
